Paper: PMC9359572
Gene lists read by software from the paper's tables and supplementary files (Rummagene). Names were converted to human gene symbols, whatever the organism studied; row order is not kept.

Column: pbio.3001738.s014.xlsx-Fig_2C-gene; pbio.3001738.s014.xlsx-Fig_2D-receptor_grouped
Caption: replicate results are shown on the top. The underlying data can be found in **S2 Data**  Excel spreadsheet file containing the summarized datasets used to generate each figure.(XLSX)  Click here for additional data file
Genes (5): NRP1, ACE2, NRP2, BSG, CLEC4M
